Gene lists read by software from the paper's tables and supplementary files (Rummagene). Names were converted to human gene symbols, whatever the organism studied; row order is not kept.

Genes (2271): AAAS, AARS1, AARS2, AASDHPPT, AATF, ABCB10, ABCB7, ABCD3, ABCE1, ABCF1, ABCF2, ABCF3, ABI1, ABI2, ABT1, ACACA, ACADM, ACADSB, ACAT1, ACBD3, ACD, ACIN1, ACLY, ACOT7, ACOT9, ACP1, ACSL3, ACSL4, ACTB, ACTG1, ACTL6A, ACTN1, ACTN4, ACTR1A, ACTR2, ACTR3, ACTR8, ADAR, ADD1, ADI1, ADNP, ADPRS, ADSL, ADSS2, AFDN, AGAP3, AGK, AGL, AGPS, AHCTF1, AHCY, AHCYL1, AHNAK, AHSA1, AIMP1, AIMP2, AK1, AK2, AK4, AK6, AKAP1, AKAP12, AKAP13, AKAP17A, AKAP8L, AKAP9, ALB, ALDH18A1, ALDH1B1, ALDH3A2, ALDOA, ALDOC, ALG5, ALG6, ALG8, ALMS1, AMOT, ANAPC1, ANAPC5, ANAPC7, ANKFY1, ANKHD1, ANKLE2, ANKRD17, ANP32E, ANXA11, ANXA2, ANXA5, ANXA6, ANXA7, AP1B1, AP1G1, AP1M1, AP2A1, AP2A2, AP2B1, AP2M1, AP2S1, AP3B1, AP3D1, AP3M1, AP3S1, APBB1, APC, API5, APOOL, APPL1, APRT, AQR, ARCN1, ARF4, ARF5, ARFGAP1, ARFGAP2, ARGLU1, ARHGAP17, ARHGEF1, ARHGEF2, ARHGEF3, ARHGEF7, ARID2, ARIH1, ARL1, ARL2, ARL6IP4, ARL6IP5, ARL8B, ARMC6, ASB6, ASCC2, ASCC3, ASNS, ASPM, ASS1, ATAD1, ATAD2, ATAD2B, ATAD3A, ATAD3B, ATG2B, ATG3, ATG4B, ATG9A, ATIC, ATL2, ATP1A1, ATP1B3, ATP2A2, ATP5F1A, ATP5F1B, ATP5F1C, ATP5MF-PTCD1, ATP5PB, ATP5PO, ATP6V0D1, ATP6V1A, ATP6V1C1, ATP6V1H, ATXN10, ATXN2, ATXN2L, ATXN7L3B, AUP1, AURKA, AURKB, BABAM2, BAG2, BAG3, BAG6, BAIAP2, BANF1, BAZ1A, BAZ1B, BAZ2A, BCCIP, BCLAF1, BCOR, BCR, BICD2, BIRC6, BLM, BLTP3B, BMS1, BOD1L1, BOP1, BPTF, BRAT1, BRD1, BRD7, BRIX1, BRPF1, BTAF1, BUB1, BUB1B, BUB3, BYSL, BZW1, C1QBP, C1orf35, C8orf33, CA2, CACYBP, CAD, CALR, CAMK2D, CAMSAP3, CAND1, CANX, CAP1, CAPN1, CAPRIN1, CAPZA1, CAPZA2, CAPZB, CARM1, CARS1, CBLB, CBR1, CBS, CBX2, CBX3, CBX8, CCAR2, CCDC138, CCDC47, CCDC59, CCDC6, CCNB1, CCNB2, CCNT1, CCT2, CCT3, CCT4, CCT5, CCT6A, CCT7, CCT8, CD2AP, CDC123, CDC20, CDC23, CDC25C, CDC27, CDC34, CDC37, CDC42BPA, CDC45, CDC5L, CDC6, CDC7, CDC73, CDCA8, CDIPT, CDK1, CDK11B, CDK12, CDK13, CDK2, CDK4, CDK5, CDK5RAP2, CDK9, CDKAL1, CDKN2A, CDV3, CEBPZ, CENPE, CENPF, CENPV, CEP112, CEP131, CEP170, CEP350, CEP55, CEP78, CEP85, CEP97, CEPT1, CERS2, CFL1, CGN, CHCHD3, CHD1, CHD2, CHD3, CHD4, CHEK1, CHERP, CHORDC1, CHUK, CIAO1, CIAPIN1, CIP2A, CIRSR, CISD2, CIT, CKAP2, CKAP5, CKB, CLASP1, CLASP2, CLIC1, CLINT1, CLK3, CLNS1A, CLPB, CLPP, CLPX, CLTA, CLTC, CLUH, CMSS1, CMTR1, CNDP2, CNIH4, CNN3, CNOT1, CNOT10, CNOT11, CNOT12, CNOT2, CNOT3, CNOT8, CNOT9, CNP, CNTLN, COASY, COG2, COIL, COLGALT1, COMMD2, COMMD3-BMI1, COPA, COPB1, COPB2, COPE, COPG1, COPG2, COPS2, COPS3, COPS4, COPS6, COPZ1, COQ5, COQ8A, CORO1C, COXFA4, CPD, CPNE3, CPSF1, CPSF2, CPSF3, CPSF7, CPT1A, CRKL, CRNKL1, CRTAP, CS, CSDE1, CSE1L, CSK, CSNK1A1, CSNK1D, CSNK1E, CSNK2A1, CSNK2A2, CSNK2B, CSTB, CTBP1, CTBP2, CTCF, CTNNA1, CTNNAL1, CTNNB1, CTNND1, CTPS1, CTPS2, CTTN, CTU1, CUL1, CUL3, CUL4B, CUL5, CWC22, CYB5R1, CYB5R3, CYFIP1, CYFIP2, CYP51A1, DAGLB, DAP3, DAPK3, DARS1, DARS2, DAXX, DBN1, DCAF13, DCAF7, DCAKD, DCD, DCP1A, DCP2, DCPH1, DCTN1, DCTN2, DCTN3, DCTN4, DCTPP1, DCUN1D5, DCXR, DDB1, DDOST, DDX1, DDX10, DDX17, DDX18, DDX19A, DDX20, DDX21, DDX24, DDX27, DDX28, DDX31, DDX39A, DDX39B, DDX3X, DDX41, DDX46, DDX47, DDX49, DDX5, DDX50, DDX51, DDX52, DDX54, DDX55, DDX56, DDX6, DEGS1, DEK, DERL1, DFFA, DHCR24, DHCR7, DHFR, DHRS7B, DHX15, DHX29, DHX30, DHX33, DHX34, DHX36, DHX37, DHX38, DHX40, DHX57, DHX8, DHX9, DIAPH1, DIAPH3, DICER1, DIMT1, DIS3, DKC1, DMAP1, DNAAF5, DNAJA1, DNAJA2, DNAJA3, DNAJB6, DNAJC11, DNAJC7, DNAJC9, DNM1L, DNM2, DNMT1, DNTTIP2, DOCK7, DOLPP1, DPM1, DPY30, DRG1, DRG2, DSG1, DSG2, DSP, DSTN, DTL, DTYMK, DUSP11, DVL2, DYNC1H1, DYNC1LI1, DYNC2H1, DYNC2I1, DYNC2I2, DYNLL1, DYNLL2, EARS2, EBNA1BP2, ECD, ECHDC1, ECPAS, ECT2, EDC3, EDC4, EDRF1, EEA1, EED, EEF1A1, EEF1A2, EEF1B2, EEF1D, EEF1E1, EEF1G, EEF2, EFTUD2, EHD1, EHD4, EIF2A, EIF2AK2, EIF2B1, EIF2B2, EIF2B3, EIF2B4, EIF2D, EIF2S1, EIF2S2, EIF2S3, EIF3A, EIF3B, EIF3C, EIF3D, EIF3E, EIF3F, EIF3G, EIF3H, EIF3I, EIF3J, EIF3K, EIF3L, EIF3M, EIF4A1, EIF4A2, EIF4A3, EIF4B, EIF4E, EIF4G1, EIF4G2, EIF4G3, EIF4H, EIF5, EIF5A, EIF5B, EIF6, ELAC2, ELAVL1, ELMOD2, ELOC, ELP1, ELP5, ELP6, EMC1, EMC3, EMC4, EMC8, EMD, EMG1, EML4, ENO1, ENSA, EPB41, EPB41L2, EPB41L3, EPB41L5, EPRS1, EPS15L1, ERAL1, ERBIN, ERCC3, ERCC6L, ERGIC2, ERH, ERLIN2, ESF1, ESPL1, ESYT1, ESYT2, ETF1, ETFA, EWSR1, EXOC1, EXOC2, EXOC3, EXOC4, EXOC5, EXOC6, EXOC7, EXOC8, EXOSC10, EZH2, EZR, FADS1, FADS2, FAF2, FAM120A, FAM91A1, FANCD2, FANCI, FAR1, FARP2, FARS2, FARSA, FARSB, FASN, FASTKD2, FASTKD4, FASTKD5, FAU, FBL, FBRS, FBXL3, FDPS, FEM1A, FEN1, FERMT2, FH, FHL1, FIBP, FIP1L1, FKBP1A, FKBP4, FKBP8, FLAD1, FLG2, FLII, FLNA, FLNB, FLNC, FLOT1, FLOT2, FMR1, FN1, FNDC3A, FRG1, FTH1, FTSJ1, FTSJ3, FUBP1, FUBP3, FUS, FXR1, FXR2, G3BP1, G3BP2, G6PD, GAK, GALK1, GANAB, GAPDH, GAPVD1, GAR1, GARS1, GART, GATAD2A, GATAD2B, GBE1, GBF1, GCLM, GCN1, GDI2, GEMIN2, GEMIN4, GEMIN5, GEMIN8, GFM1, GFM2, GFPT1, GFUS, GIGYF2, GIT1, GLE1, GLMN, GLO1, GLOD4, GLRX3, GLS, GLYR1, GMPPA, GMPPB, GMPS, GNA11, GNA13, GNAI2, GNAI3, GNAS, GNB1, GNB2, GNL1, GNL2, GNL3, GNL3L, GOLGA4, GOLGB1, GOLPH3L, GOPC, GPAT4, GPATCH4, GPATCH8, GPHN, GPI, GPR50, GPRASP2, GPS1, GPX1, GRIPAP1, GRWD1, GSDMA, GSK3B, GSPT1, GSR, GSTK1, GSTM3, GSTP1, GTF2I, GTF3C1, GTF3C2, GTF3C3, GTF3C4, GTF3C5, GTPBP1, GTPBP10, GTPBP4, GTPBP6, GTPBP8, GYS1, GZF1, H1-2, H2AC18, H2AX, H2BC13, H3-7, H3C1, H3C15, H4C1, HACD3, HACL2, HADHA, HADHB, HARS1, HASPIN, HAT1, HAUS2, HAUS3, HAUS6, HAUS7, HAX1, HBS1L, HCFC1, HDAC1, HDAC2, HDHD5, HDLBP, HEATR1, HEATR3, HEATR6, HECTD1, HELLS, HELZ, HERC2, HERC5, HGS, HINT1, HIP1, HK1, HK2, HLA-A, HLA-B, HLA-C, HLTF, HMMR, HMOX2, HNRNPA0, HNRNPA1, HNRNPA2B1, HNRNPA3, HNRNPAB, HNRNPC, HNRNPD, HNRNPDL, HNRNPF, HNRNPH1, HNRNPH2, HNRNPH3, HNRNPK, HNRNPL, HNRNPLL, HNRNPM, HNRNPR, HNRNPU, HNRNPUL1, HNRNPUL2, HOOK1, HOOK3, HP1BP3, HPRT1, HSD17B10, HSD17B11, HSD17B12, HSDL1, HSDL2, HSP90AA1, HSP90AB1, HSP90B1, HSPA4, HSPA4L, HSPA5, HSPA8, HSPA9, HSPB1, HSPBP1, HSPD1, HSPH1, HUWE1, HYOU1, IARS1, IARS2, IDE, IDH2, IDH3A, IDH3B, IDI1, IFRD2, IFT172, IGF2BP1, IGF2BP2, IGF2BP3, IGHMBP2, IKBKB, IKBKG, ILF2, ILF3, ILK, IMMT, IMP4, IMPDH2, INA, INCENP, INTS2, INTS3, INTS7, IPO11, IPO4, IPO5, IPO7, IPO8, IPO9, IQCB1, IQGAP1, IQGAP3, IRAK1, IRS4, IST1, ISYNA1, ITCH, ITPA, ITPK1, JAGN1, JPT2, JUP, KARS1, KAT6A, KAT7, KATNA1, KCTD12, KCTD3, KCTD5, KDELR2, KDM2A, KDM3A, KEAP1, KHDRBS1, KHSRP, KIAA0930, KIAA1671, KIDINS220, KIF11, KIF14, KIF18B, KIF1A, KIF1B, KIF1C, KIF20A, KIF22, KIF23, KIF2A, KIF2C, KIF3A, KIF4A, KIF5A, KIF5B, KIF7, KIFAP3, KIFBP, KIFC1, KIN, KLC1, KLC2, KMT2A, KNTC1, KPNA1, KPNA2, KPNA3, KPNA4, KPNA6, KPNB1, KRAS, KRI1, KRR1, KRT1, KRT10, KRT13, KRT14, KRT16, KRT17, KRT18, KRT2, KRT27, KRT5, KRT6A, KRT6B, KRT71, KRT72, KRT73, KRT74, KRT77, KRT78, KRT8, KRT9, KTN1, LANCL1, LANCL2, LAP3, LARP1, LARP1B, LARP4, LARP4B, LARS1, LARS2, LAS1L, LASP1, LATS1, LBR, LCLAT1, LCOR, LDHA, LDHB, LIG3, LIMD1, LLPH, LMNB1, LONP1, LPCAT1, LRBA, LRCH2, LRCH3, LRPPRC, LRRC40, LRRC41, LRRC47, LRRC59, LRRFIP1, LRWD1, LSG1, LSM12, LSM14A, LSM14B, LSM3, LSR, LTN1, LTV1, LUC7L, LUC7L2, LUC7L3, LUZP1, LYAR, LYN, LYPLAL1, MACF1, MACROH2A1, MACROH2A2, MAD2L1, MAGED1, MAGED2, MAGED4, MAGT1, MAIP1, MAP1A, MAP1B, MAP1S, MAP2K1, MAP2K2, MAP2K3, MAP2K4, MAP2K7, MAP3K7, MAP4, MAP4K4, MAP4K5, MAP7D1, MAP7D3, MAPK1, MAPK14, MAPK1IP1L, MAPK3, MAPKAPK3, MAPRE1, MAPRE2, MARCHF5, MARK2, MARK3, MARS1, MAT2A, MATR3, MBD1, MBD3, MBOAT7, MCAT, MCCC1, MCCC2, MCM2, MCM3, MCM3AP, MCM4, MCM5, MCM6, MCM7, MCMBP, MCTS1, MCU, MDC1, MDN1, MED16, MED23, MEN1, MEPCE, METAP1, METAP2, METTL13, METTL16, METTL2B, MFN2, MIA3, MICALL1, MICOS13, MICU1, MID1, MIEF1, MIF, MIGA1, MKI67, MKRN2, MLF2, MMS19, MON2, MOV10, MPC2, MPHOSPH10, MPI, MPP1, MPRIP, MPST, MRE11, MRI1, MRM3, MRPL13, MRPL14, MRPL15, MRPL16, MRPL20, MRPL21, MRPL22, MRPL23, MRPL24, MRPL27, MRPL28, MRPL33, MRPL37, MRPL38, MRPL4, MRPL43, MRPL44, MRPL45, MRPL47, MRPS10, MRPS14, MRPS15, MRPS16, MRPS18B, MRPS2, MRPS21, MRPS22, MRPS24, MRPS25, MRPS26, MRPS27, MRPS30, MRPS31, MRPS34, MRPS35, MRPS5, MRPS7, MRPS9, MRTO4, MSH2, MSH3, MSH6, MSI2, MSTO1, MT-CO2, MTA1, MTA2, MTCH2, MTF2, MTFP1, MTG1, MTHFD1, MTHFD1L, MTHFD2, MTOR, MTPAP, MTR, MTREX, MTRF1, MTX1, MTX3, MYBBP1A, MYCBP2, MYG1, MYH10, MYH14, MYH9, MYL6, MYO1B, MYO1C, MYO1D, MYO1E, MYO5A, MYO6, NAA10, NAA15, NAA35, NAA50, NACA, NAE1, NAMPT, NAP1L1, NARS1, NARS2, NASP, NAT10, NCAPD2, NCAPD3, NCAPG, NCAPG2, NCAPH, NCBP1, NCDN, NCKAP1, NCLN, NDC1, NDC80, NDUFA10, NDUFA13, NDUFA6, NDUFA9, NDUFB10, NDUFB4, NDUFS1, NDUFS2, NDUFS3, NDUFS7, NDUFV1, NEFL, NEFM, NEK1, NEK3, NEK6, NEK9, NELFB, NEMF, NF1, NFKB1, NGDN, NHLRC2, NIFK, NIP7, NIPBL, NISCH, NKAP, NKRF, NKTR, NMD3, NME1, NMT1, NNT, NOB1, NOC2L, NOC3L, NOC4L, NOL10, NOL11, NOL6, NOL7, NOL9, NOLC1, NOM1, NONO, NOP14, NOP2, NOP53, NOP56, NOP58, NOP9, NOSIP, NPEPPS, NPLOC4, NPM1, NPM3, NR2F2, NRDC, NSA2, NSD1, NSD2, NSDHL, NSF, NSUN2, NSUN4, NSUN5, NT5DC2, NTPCR, NUB1, NUBP2, NUCLEOLIN, NUDC, NUDT11, NUDT21, NUDT5, NUF2, NUFIP2, NUMA1, NUP107, NUP133, NUP153, NUP155, NUP160, NUP188, NUP205, NUP210, NUP214, NUP54, NUP62, NUP85, NUP88, NUP93, NUP98, NVL, NXF1, OAT, OBI1, OBSL1, OCRL, ODF2, OFD1, OGA, OGT, OLA1, OPA1, ORC2, ORC3, ORC4, ORC5, OSBP, OSBPL11, OSBPL8, OSGEP, OSTC, OTUB1, OTUD4, OTUD6B, OXA1L, OXNAD1, OXSR1, PA2G4, PABPC1, PABPC4, PACSIN2, PAFAH1B1, PAICS, PAIP1, PAK2, PAK4, PALS1, PARK7, PARP1, PARP2, PATL1, PBRM1, PC, PCBP1, PCBP2, PCCA, PCCB, PCDHB2, PCID2, PCK2, PCM1, PCMT1, PCNA, PCNT, PDCD11, PDCD5, PDCD6, PDCD6IP, PDE12, PDHA1, PDHB, PDIA3, PDIA6, PDK3, PDLIM1, PDLIM5, PDLIM7, PDS5A, PDS5B, PDXDC1, PDXP, PEF1, PELO, PELP1, PES1, PFAS, PFKL, PFKM, PFKP, PFN1, PFN2, PGAM1, PGAM5, PGD, PGK1, PGP, PGRMC1, PHB1, PHB2, PHC2, PHF6, PHF8, PHGDH, PHKA1, PHKG2, PHRF1, PI4KA, PI4KB, PIGK, PIGT, PIGU, PIH1D1, PIK3C2A, PIK3R1, PIK3R4, PIN1, PIP4K2C, PIP5K1A, PJA2, PKM, PKMYT1, PKN2, PKP2, PLAA, PLCG1, PLEC, PLK1, PLS3, PMPCB, PMVK, PNN, PNO1, POLA1, POLD1, POLDIP2, POLDIP3, POLE, POLR1B, POLR1C, POLR1D, POLR2A, POLR2B, POLR2C, POLR2H, POLR2J3, POLR2L, POLR3A, POLRMT, POM121, POM121C, POP1, POP7, PPA1, PPA2, PPAT, PPFIA1, PPHLN1, PPIA, PPIH, PPIL2, PPIL4, PPM1F, PPME1, PPP1CA, PPP1CB, PPP1CC, PPP1R12A, PPP2CA, PPP2R1A, PPP2R1B, PPP2R2A, PPP2R5D, PPP3CA, PPP4C, PPP5C, PPP6C, PPP6R3, PRAF2, PRDX1, PRDX2, PRDX4, PRDX5, PRDX6, PRIM1, PRIM2, PRKAA1, PRKAB1, PRKACA, PRKAG1, PRKAR2A, PRKCD, PRKCI, PRKDC, PRKRA, PRMT1, PRMT3, PRMT5, PRORP, PRP4K, PRPF19, PRPF3, PRPF31, PRPF38B, PRPF4, PRPF40A, PRPF6, PRPF8, PRPS1, PRPS2, PRPSAP2, PRRC2A, PRRC2B, PRRC2C, PRSS1, PSAT1, PSMA1, PSMA3, PSMA4, PSMA5, PSMA6, PSMA7, PSMB1, PSMB2, PSMC1, PSMC2, PSMC3, PSMC4, PSMC5, PSMC6, PSMD1, PSMD10, PSMD11, PSMD12, PSMD13, PSMD14, PSMD2, PSMD3, PSMD6, PSMD7, PSMD8, PSME3, PSMF1, PSMG1, PTBP1, PTBP3, PTCD3, PTGES3, PTK2, PTPMT1, PTPN1, PTPN11, PTPN13, PTPN23, PTPRF, PTRH2, PUF60, PUM1, PUM2, PUM3, PYCR1, PYCR2, PYCR3, PYGB, PYGL, QARS1, QRICH1, QTRT2, RAB10, RAB11B, RAB13, RAB14, RAB1A, RAB21, RAB2A, RAB35, RAB3GAP1, RAB3GAP2, RAB5A, RAB5C, RAB6A, RAB7A, RAB8A, RAB9A, RABEP1, RABGAP1L, RABGGTA, RABGGTB, RABL3, RAC3, RACGAP1, RACK1, RAD21, RAD50, RAF1, RAI1, RAI14, RALY, RAN, RANBP1, RANBP2, RANGAP1, RAP1A, RAPGEF6, RARS1, RARS2, RB1CC1, RBBP4, RBBP6, RBBP7, RBM14, RBM15, RBM15B, RBM19, RBM25, RBM26, RBM28, RBM3, RBM34, RBM39, RBM4, RBM5, RBM8A, RBMX, RCC1, RCC2, RCL1, RCN2, RDH11, REEP4, RELA, RELCH, REPIN1, REXO4, RFC1, RFC2, RFC3, RFC4, RFC5, RFK, RFT1, RGPD8, RHEB, RHOA, RHOG, RHOT2, RICTOR, RIF1, RINT1, RIOK1, RIOK2, RIOK3, RIOX2, RIPK1, RLIG1, RMP64, RNASEH2A, RNF2, RNF34, RNF40, RNH1, RNPS1, RO60, ROBO1, ROCK1, ROCK2, RPA1, RPA2, RPAP1, RPAP2, RPAP3, RPF1, RPF2, RPL10, RPL10A, RPL11, RPL12, RPL13, RPL13A, RPL14, RPL15, RPL18, RPL18A, RPL19, RPL21, RPL22, RPL22L1, RPL23, RPL23A, RPL24, RPL26, RPL26L1, RPL27, RPL27A, RPL28, RPL29, RPL3, RPL31, RPL32, RPL34, RPL35, RPL35A, RPL36, RPL37A, RPL38, RPL4, RPL5, RPL6, RPL7, RPL7A, RPL7L1, RPL8, RPL9, RPLP0, RPLP1, RPLP2, RPN1, RPN2, RPRD1A, RPRD1B, RPS10, RPS11, RPS12, RPS13, RPS14, RPS15, RPS15A, RPS16, RPS18, RPS19, RPS2, RPS20, RPS23, RPS24, RPS25, RPS26, RPS27, RPS27A, RPS27L, RPS28, RPS29, RPS3, RPS3A, RPS4X, RPS5, RPS6, RPS6KA1, RPS6KA3, RPS6KB1, RPS7, RPS8, RPS9, RPSA, RPTOR, RPUSD3, RRAS2, RRBP1, RRM1, RRM2, RRP1, RRP12, RRP15, RRP1B, RRP7A, RRS1, RSL1D1, RSL24D1, RTCA, RTCB, RTN3, RTN4, RTRAF, RUFY1, RUVBL1, RUVBL2, S100A7, S100A8, S100A9, SACK1D, SACS, SAE1, SAFB, SAFB2, SAMD4B, SAMHD1, SAMM50, SAP30BP, SAR1A, SAR1B, SARS1, SART1, SASS6, SBDS, SCAF1, SCAF11, SCAMP3, SCD, SCFD1, SCML2, SCRIB, SCYL1, SDAD1, SEC11A, SEC11C, SEC16A, SEC22B, SEC23A, SEC23B, SEC23IP, SEC24A, SEC24B, SEC24C, SEC31A, SEC61A1, SEC61A2, SEC63, SELENOK, SENP3, SEPTIN2, SERBP1, SERPINB12, SERPINH1, SESN2, SETDB1, SF3B1, SF3B2, SF3B3, SF3B6, SFPQ, SFXN1, SFXN4, SGPL1, SH3GL1, SH3GLB1, SHMT2, SHPRH, SKA1, SKA3, SKIC2, SKIC3, SKIC8, SKP1, SKP2, SLC12A2, SLC16A1, SLC1A5, SLC25A1, SLC25A10, SLC25A11, SLC25A13, SLC25A20, SLC25A22, SLC25A24, SLC25A3, SLC25A32, SLC25A4, SLC25A46, SLC25A5, SLC25A6, SLC27A4, SLC35E1, SLC38A2, SLC3A2, SLK, SLX9, SMAD3, SMAD5, SMAP2, SMARCA1, SMARCA4, SMARCA5, SMARCB1, SMARCC1, SMARCD1, SMARCD2, SMC1A, SMC2, SMC3, SMC4, SMC5, SMCHD1, SMG1, SMG6, SMG7, SMG8, SMPD4, SMYD3, SNAP29, SND1, SNIP1, SNRNP200, SNRNP70, SNRPD1, SNRPD2, SNRPD3, SNRPE, SNRPF, SNTB2, SNU13, SNX17, SNX18, SNX2, SNX27, SNX3, SNX9, SOAT1, SON, SPAG5, SPAG9, SPART, SPATS2L, SPCS2, SPCS3, SPDL1, SPECC1, SPECC1L, SPEN, SPTAN1, SPTBN1, SPTLC1, SQLE, SQSTM1, SRBD1, SRI, SRM, SRP68, SRP72, SRPK1, SRPK2, SRPRA, SRPRB, SRRD, SRRM1, SRRM2, SRRT, SRSF1, SRSF11, SRSF3, SRSF4, SRSF8, SSBP1, SSR3, SSR4, SSRP1, SSX2IP, ST13, STAG2, STAM, STAM2, STAT1, STAT3, STAU1, STAU2, STIP1, STK11IP, STK26, STK4, STOML2, STRAP, STRN3, STT3A, STT3B, STX12, STX18, STX5, STXBP3, STXBP4, SUCLA2, SUCLG1, SUCLG2, SUGP2, SUGT1, SUMO1, SUMO3, SUPT16H, SURF4, SURF6, SUZ12, SYAP1, SYMPK, SYNCRIP, TAB1, TACC3, TAF15, TAGLN2, TAMM41, TAOK2, TARDBP, TARS1, TARS2, TBC1D10B, TBC1D15, TBC1D4, TBCA, TBCB, TBCD, TBCE, TBK1, TBL2, TBL3, TCAF1, TCF25, TCOF1, TCP1, TECR, TEDC1, TELO2, TEX10, TFB1M, TFB2M, TFCP2, TFG, TFIP11, TFRC, THAP11, THG1L, THOC2, THOC3, THRAP3, THUMPD3, TIAL1, TIMELESS, TIMM23, TIMM29, TIMM44, TIMM50, TIMMDC1, TIPRL, TJP1, TJP2, TKT, TLE4, TLN1, TM9SF3, TMEM11, TMEM126A, TMEM177, TMEM209, TMEM214, TMEM263, TMEM33, TMEM38B, TMEM43, TMEM97, TMPO, TMX1, TNIP1, TNPO1, TNPO3, TNRC6B, TOMM22, TOMM40, TOP1, TOP2A, TOP2B, TOP3B, TOR1AIP1, TOR1AIP2, TP53, TP53BP2, TP53RK, TPI1, TPM3, TPP2, TPR, TPT1, TPX2, TRA2A, TRAF2, TRAF6, TRAFD1, TRAP1, TRAPPC10, TRAPPC2L, TRAPPC5, TRAPPC8, TRIM25, TRIM26, TRIM28, TRIOBP, TRIP12, TRIP13, TRIP4, TRMT10C, TRMT112, TRMT5, TRMU, TRRAP, TSC2, TSFM, TSG101, TSLIG3A, TSLIG3B, TSN, TSPO, TSPYL1, TSR1, TST, TTC1, TTC19, TTC27, TTC28, TTC4, TTF2, TTI1, TTK, TTLL12, TUBA1B, TUBA1C, TUBB, TUBB2A, TUBB2B, TUBB4A, TUBB4B, TUBB6, TUBG1, TUBGCP2, TUBGCP3, TUBGCP4, TUFM, TUT7, TWF2, TWNK, TXLNA, TXLNG, TXN, TYMS, U2AF1, U2AF2, U2SURP, UACA, UBA1, UBA2, UBA6, UBAC2, UBAP2, UBAP2L, UBE2C, UBE2G2, UBE2I, UBE2L3, UBE2M, UBE2N, UBE2O, UBE2Q1, UBE2S, UBE3C, UBE4B, UBLCP1, UBR4, UBTF, UBXN1, UCHL1, UCHL3, UCHL5, UCK2, UCKL1, UFD1, UFL1, UGDH, UHRF1, UMPS, UNC45A, UNC80, UPF1, UPF2, UPF3B, UQCR10, UQCRC1, UQCRC2, UQCRFS1, UQCRQ, URB1, URB2, USO1, USP10, USP14, USP15, USP19, USP22, USP24, USP34, USP36, USP39, USP5, USP7, USP9X, UTP11, UTP14A, UTP15, UTP18, UTP20, UTP25, UTP3, UTP4, UTP6, UTRN, UXT, VAC14, VAMP7, VAPB, VARS1, VAT1, VBP1, VCL, VCP, VDAC1, VDAC2, VDAC3, VIM, VMP1, VPS11, VPS16, VPS18, VPS26A, VPS33A, VPS35, VPS45, VPS4A, VPS51, VPS52, VPS53, VRK1, VRK2, VTA1, VTN, VWA8, WARS1, WASF1, WASHC2A, WASHC4, WASHC5, WBP2, WDCP, WDR12, WDR18, WDR3, WDR36, WDR4, WDR41, WDR43, WDR44, WDR46, WDR6, WDR62, WDR75, WDR77, WDR82, WIZ, WNK1, WRNIP1, XAB2, XIAP, XPC, XPO1, XPO5, XPO7, XPOT, XPR1, XRCC5, XRCC6, XRN1, XRN2, YARS1, YARS2, YBX1, YBX3, YES1, YIF1B, YIPF5, YLPM1, YME1L1, YTHDC1, YTHDC2, YTHDF1, YTHDF2, YTHDF3, YWHAB, YWHAE, YWHAQ, YWHAZ, ZBTB10, ZBTB11, ZC3H15, ZC3H18, ZC3H7A, ZC3HAV1, ZC3HAV1L, ZCCHC10, ZCCHC17, ZFC3H1, ZFR, ZFX, ZFYVE16, ZMYM3, ZNF207, ZNF24, ZNF280C, ZNF281, ZNF326, ZNF503, ZNF512, ZNF579, ZNF598, ZNF622, ZNF629, ZNF638, ZNF668, ZNF689, ZNF768, ZNG1A, ZNHIT2, ZNHIT6, ZNRD2, ZW10, ZYX
Column: pgen.1011138.s006.xlsx-2022_10_08_myTopHits_noMGwHVWT-PG_Genes_x

Paper: PMC10868785
